Gene lists read by software from the paper's tables and supplementary files (Rummagene). Names were converted to human gene symbols, whatever the organism studied; row order is not kept.

Genes (5): F10 F3 F5 F7 F8
Column: pharmaceutics-13-00444.nxml--Code
Caption: conductivity, mean droplet size, PDI, and zeta potential and the results are presented in **Table 6**  Physicochemical characterization of the selected microemulsion formulations in the presence of triamcinolone acetonideF1F3F5F7F8F10

Paper: PMC8064451
